Gene lists read by software from the paper's tables and supplementary files (Rummagene). Names were converted to human gene symbols, whatever the organism studied; row order is not kept.

Genes (10): ODAD3, DNAAF1, CCNO, DNAAF3, DNAH5, DNAAF4, RSPH9, ZMYND10, CCDC39, DNAI1
Column: main.nxml--Genetic_defect
Caption: homozygous pathogenic or likely pathogenic variants in one of the PCD-associated genes (Table 1, **Table 2**)  List of patients homozygous for variants in known PCD genes. Patients 4 and 32 are siblings and patients 6 and 15 are cousins. LP: likely pathogenic, P: pathogenic and VUS: Variants of unknown significanceRSPH9DNAAF1CCDC39CCDC151CCNOZMYND10DNAH5DNAAF3DNAAF4DNAL1

Genes (10): CCNO, DNAAF4, ZMYND10, DNAL1, DNAAF1, CCDC39, RSPH9, DNAAF3, DNAH5, ODAD3
Column: main.nxml--Gene; mmc1.docx-0-Gene

Paper: PMC8356118
